Paper: PMC12271407
Gene lists read by software from the paper's tables and supplementary files (Rummagene). Names were converted to human gene symbols, whatever the organism studied; row order is not kept.

Column: 41598_2025_Article_10452.nxml-Table_1-Genes; 41598_2025_10452_MOESM1_ESM.pdf-1-Genes
Genes (31): ATAD2 AURKA BIRC5 CCNB1 CCNB2 CDK1 CENPN CENPW CKS1B CKS2 FEN1 GMNN H2AZ1 HMMR MAD2L1 MCM3 MCM4 MCM7 NUSAP1 PCLAF PCNA PRC1 RACGAP1 RFC4 SMC2 SMC4 TOP2A TYMS UBE2C UBE2T ZWINT

Column: 41598_2025_Article_10452.nxml-Table_2-Hub_gene
Genes (33): CCNB1 CDK1 E2F1 E2F3 E2F4 ESR1 ETS2 FOXM1 HMMR IRF1 KLF4 KLF5 MYC NFKB1 PRC1 PTTG1 RACGAP1 RB1 RELA SMAD7 SP1 TBP TFAP2A TFCP2 TFDP1 TOP2A TP53 TP73 TYMS UBE2C UHRF1 USF1 YBX1

Column: 41598_2025_Article_10452.nxml-Table_2-Regulatory_TFs
Genes (8): AR ARID3A ATF1 BRCA1 CHD8 CUX1 MED1 TP53

Column: 41598_2025_10452_MOESM1_ESM.pdf-3-Genes
Genes (10): CCNB1 CDK1 HMMR PCLAF RACGAP1 TOP2A TYMS UBE2C UBE2T ZWINT
